Paper: PMC6441544
Gene lists read by software from the paper's tables and supplementary files (Rummagene). Names were converted to human gene symbols, whatever the organism studied; row order is not kept.

Column: MI2019-1919538.nxml--Gene
Caption: 7900HT Sequence Detection System (Applied Biosystems, Foster City, CA, USA) and specific primers (Takara, **Table 1**)  Primer sequences for quantitative real-time RT-PCRβ-ActinIL-6IL-1βTNF-αIL-10TGF-β1CD86CD206NQO1HMOX1GCLC
Genes (8): CD86 IL1B NQO1 MRC1 GCLC IL10 IL6 HMOX1
